Paper: PMC10958841
Source: Rummagene, which extracts columns of genes from supplementary tables. Genes are given as human symbols even where the study used another organism, and not in the table's order.

Column: 13059_2024_3212_MOESM2_ESM.pdf-14-PUM3
Genes (19): IPO11, VRK1, BDNF, ERVMER34-1, MCMBP, PAK1IP1, L3MBTL3, PSMG1, UTP20, FABP5, DDX10, UCK2, FARSB, TAF4B, HEATR1, LTV1, RBMX, BZW2, MTARC1

Column: 13059_2024_3212_MOESM2_ESM.pdf-14-PHLDB2
Genes (19): TOP2A, HSPD1, CCNB2, CCNA2, HSP90AB1, DHRS2, HSP90AA1, BUB1, CCNB1, KIF18A, FBL, TPX2, C1QBP, UBE2C, PLK1, CSE1L, HMGB1, HMGB2, KIF20A

Column: 13059_2024_3212_MOESM4_ESM.xlsx-DEG_12vs0_20220417-hgnc_symbol
Genes (48): L3MBTL3, LAMA2, CYP1B1, GIPR, ZNF608, KITLG, SLC47A1, CYP4F12, PTPN7, CYP1A1, AKAP19, AHRR, CYP24A1, PDE4B, CAV1, KRTAP2-3, CHAC1, SOX4, RGS2, DAPP1, IL1RN, HS3ST1, PHLDB2, TRIB1, PCK2, SPX, POLR1G, MAFB, KLRC4-KLRK1, SLC7A11, DDIAS, TNFSF18, PPP1R12C, LOXL4, CTRL, GRIK2, SCUBE1, ARHGAP31, TMEM154, PLK2, NR2F1, PTGDR2, ANK1, SERPINB8, CRISP3, ITGAX, TAGLN2, DKK1

Column: 13059_2024_3212_MOESM4_ESM.xlsx-DEG_48vs0_20220417-hgnc_symbol; 13059_2024_3212_MOESM4_ESM.xlsx-DEGs_48vs0_318_5clusters-hgnc_symbol
Genes (260): RUMY4, CYP24A1, ATOSB, NUP107, LAT2, ZNF695, CDK1, CYP1A1, COL13A1, ITGAX, DRD1, ECM1, CCNA2, MCM4, SATB1, PTPN7, RHBDF1, RCAN2, A2M, NR2F1, POLA1, SMPD1, BICDL2, ARMH1, KITLG, WDR3, GIPR, RANBP1, ARHGEF37, ANXA10, LHB, SLC1A3, CCNB2, PGGHG, KIF18A, SP140, SLC67A1, CSRP1, MYB, BUB1B, PPP1R12C, LCN12, CENPV, CCNB1, LAMA2, ZNF273, DDIAS, SLC25A45, AIF1L, CAV1, YPEL2, CEMIP, TMEM97, SLC47A1, MCM3, IQGAP2, LAMB2, MT-CYB, ODAD2, DSCC1, C1QBP, GGT5, HSP90AB1, MAD2L1, SPOCD1, ALS2CL, PDE4B, MEAK7, NOXA1, TTK, H3C6, MICAL1, KIF20A, MMP19, CEP55, SYNPO, LOXL4, DLGAP5, CYP4F12, SCX, FABP5, CYP1B1, LMNTD2, DHRS2, ANO9, TP53INP2, TMC4, YPEL4, ALDH1A3, IL1RN, PPP2R5B, CTSO, CARNS1, EGR2, FSCN2, RGS2, SLC9A3, ERCC6L, HSPA8, ARHGAP31, TOP2A, UBE2K, HSPE1, TTLL3, GRIN2B, AGPAT4, FOS, MKX, IDUA, RFC3, PSMG1, LYRM7, GCSH, CSE1L, LTK, MTARC1, UBE2C, NATD1, RUMY2, DDN, DAPP1, SCUBE1, GEMIN5, PCNA, MND1, AMT, CREB3L1, TOMM6, SPAG4, ANGPTL4, TYMS, IL12RB2, PTGDR2, SLAMF7, NUCLEOLIN, BATF2, TMEM88, EGR3, GCHFR, EPS8L1, NEIL3, ORC1, MPHOSPH9, NDRG1, OAS1, TNFSF18, IGF2, COL1A1, OASL, CALCOCO1, CRISP3, H1-0, PLK2, EGR1, NCF4, INPP5D, EXO1, TPX2, NLRP1, PINX1, GBP2, BAIAP3, THSD7A, KCNT1, SLC25A34, MLXIPL, GNG13, MCM7, CDC20, POP1, ANK1, CD52, REC8, FURIN, AHRR, SLC9A9, NCAPG, SERPINA1, LYAR, ECHDC2, SOX4, CDCA2, DEPDC1B, RRM1, CD68, TMSB15A, LYPD3, TFRC, IRF7, HES7, PDSS1, CLIC3, TIPARP, PLXDC1, MYO15B, STAT2, NTNG2, CALML6, GBP3, ZNF503, CST6, ESAM, ARHGAP18, SLC37A2, HSPD1, HTR7, OR51I1, RGL3, SUSD2, AOC1, SCG2, RASGRP3, FBLIM1, MRC2, CDKN1A, ABTB1, SLC26A1, SAMD9, DMBT1, BUB1, HMMR, POLR1G, SACK1D, PDE3B, PRDM8, CYP4V2, ZNF608, IPO11, CAPN12, SHC2, TMEM178A, HMGCL, ENTPD8, HELLS, ITGA3, BEAN1, OR52D1, CENPF, ABCC2, NPIPB15, HMGB2, GJB4, VSIR, L3MBTL3, LDHD, C1orf116, TRIOBP, MCM10, GRIK2, GALNT5, HSP90AA1, ADAMTS10, WNT9A, ABHD8, NPHS1, ERVMER34-1, ATG9B, ITIH4, SLC22A17, ZNF124

Column: 13059_2024_3212_MOESM4_ESM.xlsx-DEG_6dvs0_20220417-hgnc_symbol
Genes (19): LURAP1L, RAB11FIP5, ZNF778, CREB5, ZMAT1, MT-CO1, DDIT4, SPX, ARHGAP42, HSPA1B, AIF1L, NDST1, PCK2, KLHDC7B, TRIB3, SLC7A11, CHAC1, BTBD3, C6orf141
